Paper: PMC6476429
Gene lists read by software from the paper's tables and supplementary files (Rummagene). Names were converted to human gene symbols, whatever the organism studied; row order is not kept.

Column: v1.xml-Table_4-Receptor
Genes (10): TLR1, TLR10, TLR2, TLR3, TLR4, TLR5, TLR6, TLR7, TLR8, TLR9
